Paper: PMC12642491
Gene lists read by software from the paper's tables and supplementary files (Rummagene). Names were converted to human gene symbols, whatever the organism studied; row order is not kept.

Column: media-5.xlsx-ERC-Majority_protein_IDs_gene_names
Genes (1250): CAMK1D GSTO1 PTGDS AP2M1 FAM162A UCHL1 HADHB WARS1 PPA2 ABR PHYHIPL CCDC6 DLST GPM6B PADI2 CAMK2D RPN1 USO1 VDAC2 ATP6V0A1 NDUFA5 NRCAM NADK2 SYN2 NUCB1 CRYM QDPR TLN2 ANXA5 HK1 ICAM5 SNX5 SST ABAT GLRX KIF5B ECHS1 FAIM2 HNRNPA3 YWHAE AP2S1 MGLL NAPA ALCAM RHOG TOMM70 AP2B1 NHERF1 SLC25A3 GSTM3 VDAC3 GNAZ PURB PCBP2 PSMA5 TPM1 SEPTIN6 ACO1 MTCH2 AKR1B10 REEP5 CAPS MAOB PRDX2 VAT1L PITPNA PDHA1 PSMB1 PEBP1 GAMT CPE PURA PEPD NCAN GRHPR PTGES2 NUTF2 TBCB L1CAM TPP1 MADD CNP CAPN2 CASKIN1 ATP5MG KCNA2 GSTP1 PSMA1 YWHAG COPS3 SDHA LRRC57 TTYH1 FN3KRP PSMD3 SUCLG2 SCCPDH VPS26A GNB2 NUDC CADPS PFDN2 CUL3 PNPO PPID ATL1 XPNPEP1 SEC23A GDI2 NECAB1 BSG PLEC TRIM28 NEBL NIT2 PSMA6 CAMKV DYNC1LI2 NDUFB8 ALDH7A1 PYGB CLTC SEPTIN5 TAGLN3 PRNP YWHAB ALDH9A1 CALR CLIC4 TMOD2 AP2A1 CTTN NQO1 HSPA4 SEC22B PRKAR2B COX6C CSRP1 HNRNPL H2BC12 SH3GLB2 CFL2 GMFB PLCB1 ACOT7 PGAM1 COPS5 SNX6 GABBR2 PDXK AK3 ATP6V1G1 NIPSNAP2 BLVRA PSMA3 MBLAC2 MAPRE3 ST13 GDI1 LRRC47 PDE1B PEA15 SEPTIN8 ACY1 LRRC59 HSPH1 DMXL2 H2BC17 FIS1 PALM PLP1 GDAP1 NCEH1 ARPP19 BAIAP2 GSTT2 GPX4 LONP1 EEF1A1 VPS45 MTSS2 SV2A CLIC1 PGRMC1 ARFGAP1 MAP1A MOG FERMT2 CETN2 LYPLA2 ERP29 CAMK2B EEF1A2 ARHGDIA PPP3R1 IVD TPRG1L SARS1 GLIPR2 SLC25A43 SYT2 ACAA2 TUBA4A CADM1 PRKAR2A ATXN10 PSMD13 PSMA4 SNX1 REEP2 PSMB7 GSK3B LTA4H PRXL2A GSN CNTN2 CACNA2D1 PRDX5 SH3GL1 CST3 PITHD1 FSCN1 GSTA4 RPH3A HDHD2 EWSR1 NPTN NDUFA6 AKR7L AASDHPPT RTRAF ARPC1A DIRAS2 PSMD4 AAK1 NSFL1C TUBA8 RAB6B GNL1 PFN1 TINF2 ATP6V1E1 CYCS NDRG3 KHSRP CDK5 AUH GPR158 ARF5 COX7A2 VIM SLC17A7 DECR1 TUBB4A MAPK1 NAXD USP5 SEPTIN7 ADH5 UBE2M GRIA2 ANK2 WASF3 PRKCG THY1 PSD3 PPIL1 ALDH3A2 ACADVL TAGLN2 NDUFS6 OSBPL1A ABHD16A CALD1 AP1G1 CLU GDA NANS PLD3 HSPA9 PLXNA4 UBE2O NAPB CAPZA2 EPHX2 MAP6 GPX1 CCT7 ATP1B1 PPP2R1A HINT2 SMAP1 CACYBP PAFAH1B3 SORD NEGR1 SEPTIN3 OGA AIFM1 ENO2 TKT DPYSL4 CDC37 HNRNPU ATP8A1 GABRA1 NECAP1 DCLK1 CCT8 CAMKK1 GLOD4 PLIN3 EIF4H CORO1A TKFC HSD17B4 MYO5A PDAP1 DNAJC6 WIPI2 DDB1 NDUFS2 PAICS ACTR1A SIRT2 SLC8A2 BCAT1 UQCRQ EIF4G1 ANXA1 VDAC1 GLUD1 VAPB CMAS EPB41L3 DPP6 GNAQ PARK7 HNRNPK CRIP2 CRAT AP3M2 HPRT1 PHB1 HRAS C1QBP OPCML HNRNPM GPI ARPC2 GOT2 USP14 CAND1 GRIPAP1 SLC4A4 LDHA BCAS1 RAB1A MMUT ERO1A RAB21 IDH3B CD81 PRKACB GAS7 PRDX1 GAPDH YWHAZ HSP90B1 ATCAY ACSBG1 NARS1 PABPC1 DYNLRB1 PGP DCTN3 NDUFA10 RTN3 GAD2 SULT4A1 HSPB1 CYB5R3 PIP5K1C NDUFB11 UCHL3 ACADM OLA1 CLIP2 CDV3 HGS CKAP5 PRDX6 DBI SLC29A1 HPCAL4 TOMM40 GPD1L PLS3 HDGF PGLS PRMT5 RAB3GAP1 CAB39 PSMD6 YWHAQ PREP NDUFC2 TLN1 DCXR WASL PPIB GNAO1 MAPK3 SGIP1 FH CTNND2 NAXE MYH10 ECI1 RAB6A HNRNPA1 COASY PMPCA P4HB PCYT2 CUL5 ATP5F1D HNRNPD CTNNB1 CS SLC1A2 FBXO2 TALDO1 NDUFA12 SSBP1 HSD17B12 GUCY1B1 PSMD11 H4C6 TPPP DPYSL3 HSPD1 PFKM NECAB2 PPP5C PPP3CA HEBP1 MAP2K1 CAMKK2 CAP2 UBE2N RAB35 AKAP12 LETM1 AK1 PGM2 GSS EPM2AIP1 RAB7A ACAD9 NDUFA8 RGN APOO NUDT3 GPD1 SNX4 ARPC5L GDAP1L1 SNAP91 CANX ALB SYT1 KIF1A RTN1 PFKP GNB1 ATP5F1C ATP2B1 BAG6 DTNA CYC1 HSDL2 CTNNA2 ELAVL4 SLC25A6 SLIRP NDUFB3 DLG4 ESYT1 NDUFB10 PPP2R5D IGSF8 MAT2A TXNL1 KIF21A MDH1 COQ9 RIDA ATP1A1 CNRIP1 MARCKS LINGO1 YARS1 SV2B AKR1B1 ISCU ACTN1 CORO1C DPP10 MATR3 EEF1G ACAT2 KYAT3 VARS1 AHNAK CTPS1 H1-2 NIPSNAP1 DNM3 NDUFA1 UBA52 PRRT3 CKB EIF4B IDH2 CNN3 NRXN3 CARHSP1 ANXA4 FKBP2 UBQLN2 ME3 ALDOA H3-4 CASK CDS2 PCYOX1 OGDHL PPP1R1B ALDOC POR TCP1 CD9 NTM TUBB ATP6V0D1 EZR TUBA1B EPHA4 SRSF2 NAPG SRM DYNC1LI1 CHMP4B SFPQ PDE1A PGM2L1 NDUFA2 PACS1 RAB3C APOA1 COQ6 CYRIB NDUFB9 NCKAP1 OPALIN DMTN PHB2 BCAP31 ASAH1 COPS4 CD47 ATP5PB HADH EFHD2 GLO1 PPP3CB C3 SCAMP3 PITPNB GUK1 NUCLEOLIN PRKCSH AMPH CBR1 TFAM ADD3 ANXA2 DDX39B ACADSB MAP4 EHD3 VPS35 MPI PRKCE ABHD10 CA2 NFASC TPD52L2 EIF5A ATP5F1E ANXA6 S100A10 CCT3 LSAMP ENSA JPT1 LRP1 ALDH6A1 ANKMY2 MTPN RPLP2 HEPACAM ASPA TUBB2B FECH ETFB PACSIN1 MPC2 APOE CA1 UGP2 TMX4 UBXN6 EIF4A2 CAPNS1 VPS29 FXYD7 OGDH HNRNPC NCAM2 TBCD ATP5IF1 TPI1 SCN2A S100B EHD1 NNT TNPO1 SUGT1 RAB18 NAP1L4 COPS7A SEPTIN11 GET3 LAP3 FDPS PRAF2 SLC2A3 APPL1 VGF ATP2B4 EPB41L2 CAMK2A GNAI2 STIP1 CXADR CNTNAP2 PLXNA1 SDR39U1 ATP2B2 BTBD8 DARS1 IDH1 TST MAP1LC3A ACO2 COX5A SCAMP1 DNM1 SEPTIN9 MAP2K4 FLNA ETFA TPPP3 ANP32A BLVRB EIF4E NFS1 NME2 KPNB1 HINT1 RAB3A MGST3 SET NCALD PSMC4 PAFAH1B2 PTK2B PHYHIP RAB8B NPTX1 IDH3A HIBCH GFM1 CRYAB GNPDA1 NDRG2 UBA1 ELOB GIT1 SLC25A12 SH3GL2 PFDN6 MAP1LC3B NDUFV3 FKBP3 EPS15L1 HNMT LGI1 ATP6V1G2 CCT5 CBS RTN4 SUB1 PCSK1N UQCRC1 NDUFS8 CNTN1 PTGR2 WDR37 WDR7 MAPT MAT2B NDUFS4 NUCKS1 PPM1E NDUFV1 NDUFB1 PDCD5 ACOT13 PRRT2 FKBP4 GSTM5 CNTNAP1 AHCY SCRN1 GPS1 ACTR3B PSMB5 PSMB6 ANXA7 RAC1 MIF AK4 SDHB LGALSL UBE2D1 PAK3 MAOA AKAP5 STX1B RAD23B CAPZB NDUFB5 OXR1 TOLLIP KLC1 RAB5B PPM1H OPA1 PRDX3 CYFIP2 GYG1 RAB5A ARPC3 ACYP2 PSMB3 RAP1GDS1 LASP1 PNP SGTB AHSA1 ATP1B2 PSMD7 VBP1 AKR1D1 GOT1 SVIP MYH9 GNAI1 CDC50A HIBADH DPYSL5 COX6B1 ACSL6 NRGN FLOT1 EEF1D SYNJ1 SUCLG1 PREPL ADIRF VAMP2 ARL3 CHP1 GARS1 XRCC6 ARHGAP1 ESD PRKAR1A ROCK2 SLC12A5 AK5 ATIC PPP1CB PLCD1 SLC9A1 PDCD6IP RAB12 NDUFS1 DYNC1H1 PRKCA SYNGR3 PPP2R5E MAP2 DYNC1I1 SNX12 PDHB HUWE1 LIN7A OSBP TF PTPRS MAPK10 TOM1 AFG3L2 STXBP1 RAP2A WDR47 IFITM10 SNAP25 XRCC5 FABP7 WDR1 PRPSAP2 IDH3G TFG HADHA CLTB ACTR3 GRB2 CCT4 MPST CADM2 MAP1B SLC4A10 MTARC2 ATP2A2 CAT FASN SAR1A TXNRD2 VCAN CDC42 STX7 HSPA4L RALA VTA1 STK32C PSMD1 PALS2 SLC30A3 CADM4 PSMC6 COPS8 SFXN1 KRAS SLC12A2 ACTR1B RAP2B RABL6 TUFM COMT CRTC1 PPP2CB UQCRB TWF2 ARF1 BSN CYRIA DNM1L AGL COXFA4 PHGDH CALM1 PHF24 FHL1 ATP6V1D FKBP1A GSR GNG3 CAMK4 ACAA1 FN3K SLC3A2 SEPTIN2 PALM2AKAP2 TOM1L2 GJA1 RARS1 SPTBN1 OCIAD1 FARSA CMPK1 ARHGEF7 GNA13 DCTN2 EPB41L1 DLG2 CORO1B NPTXR RAB2A TBCA RANBP1 PCDH1 DSTN PSMD12 AP1M1 ARL8B AP3D1 CPNE6 ALDH5A1 CALB1 ATP5ME VAT1 PPP2R2A CUL2 ABI2 ATP1A3 STRAP PPP1R7 SLC24A2 CSNK2A1 PRPS1 UBE2L3 GANAB IMPA1 TARS1 FABP5 ADD2 RTCB KCNAB2 CTSB COPS2 BPNT1 PDIA6 GABRB2 SMS GNAS SCP2 GNA11 SERPINA1 PSMC1 S100A6 PSMA7 HSP90AA1 IAH1 NDUFS7 PFKL NDUFB4 TOMM22 PTPRZ1 CPLX1 AGFG1 CRMP1 TUBA1C ACOT9 STXBP3 SH3GL3 CKM AKR1A1 HINT3 SLC1A3 SLC6A17 SOD2 PPFIA3 GATD3 GRPEL1 ADD1 RAB10 DCTN1 HBA1 SNCG PPME1 HDGFL3 IARS2 ATP6V1C1 PDK3 PSMB2 HMOX2 HNRNPDL GNB5 EEA1 CTBP1 GNG7 SELENBP1 AP3B2 ATP6V1A ATP5F1B ANXA11 SMAP2 LDHB RAB14 CFL1 HSPA5 CAMK2G SLC25A11 NSF CPNE5 KGD4 RHOA SYN1 PRKACA MBP PTCD1 MINK1 UBE2V2 NDUFS3 CCT6A SGTA GLUL ACTG1 LHPP APMAP PIP4K2A PGD SH3BGRL MAP2K2 HNRNPR CLTA ADAM23 SYNPR RAN TXNDC17 ALOX15 CPPED1 ARHGAP44 AP1B1 MYL6 BDH2 PAFAH1B1 HSPE1 VAMP3 TTR PYGM PFDN5 TXNRD1 TPD52 ISCA2 PTPN11 GFAP SLC44A2 MCTS1 APP HBB CAPN1 PTPA PCBP1 PIP4K2C DDX6 ALDH4A1 CROCC DDAH2 PSAT1 MTHFD1 DDAH1 RGS7 HPCA SYP CRK GLS SYN3 STX1A IPO5 BASP1 HNRNPH3 ARL6IP5 GPRIN1 ATP2B3 SLC25A4 SLC25A22 MAPRE1 SLC2A1 ACTR2 SH3GLB1 ATP5PD MPP2 HPCAL1 EEF1B2 ACLY CAPZA1 SOD1 TRAP1 PSMB4 ATP6V1H VPS26B PRKCB VAPA VSNL1 NAE1 PSMD2 GPHN DDX1 ACTC1 LANCL2 PSMA2 GPD2 COPS6 SPR LCMT1 OAT MAPRE2 TMEM65 G6PD DLD RAB3B KIF5C DNAJA1 PHPT1 HSD17B10 ALDH1A1 CYB5B SNCB PFN2 ATP5F1A PAK2 NCDN MSN USP7 PDIA3 VCP SERPINB9 SPTAN1 SYNGR1 NCAM1 SLC6A1 HNRNPH2 SUCLA2 BCAN OXCT1 COX4I1 TNR PPT1 AP2A2 NPEPPS NMRAL1 KIAA0513 STAM HYOU1 GAP43 COTL1 AHCYL1 H2AC14 PDHX HNRNPA2B1 PIP4K2B PCMT1 PSMC2 FABP3 PIN1 LANCL1 ALDH1L1 AVL9 PSMC3 AARS1 BIN1 HAGH SIRPA LRPPRC DBNL UQCRC2 PSMC5 PCCA GSTK1 CCT2 CLVS2 IMMT TPM3 ACBD7 AGK CAP1 CADM3 EEF2 APEX1 RAB11B ENDOD1 CHMP5 DNAJC5 OGT PAK1 COX5B CHL1 SNCA CDH13 DYNLL2 DYNLL1 PSIP1 PPA1 DLAT PCBD1 PC EPN1 SNX3 HSPA12A CALB2 STMN1 RAB1B PGK1 APEH NDRG1 SLC25A10 CD200 DLG1 TPT1 TAGLN FAHD2A CSTB ATP6V1B2 ABI1 IPO7 ENO1 ARMC10 GPM6A PCLO PGM1 SERPINB1 FARSB WASF1 SNX2 PTGES3 RAB39A PPP1R2 CACNG8 PICALM SRSF3 CSE1L DPYSL2 BDH1 SRI BLMH NDRG4 ERLIN2 DDT HSPA8 RAP1B NPM1 MDH2 ELOC HACD3

Column: media-5.xlsx-dlPFC-Majority_protein_IDs_gene_names
Genes (1065): TPPP PSMD3 FKBP4 RIDA NDUFS3 CTSB TUBB4A RAB6B LETM1 PTPN11 ICAM5 GABARAPL2 SET GARS1 AHCY NRCAM PPM1H APOE ACTR1B KCNA2 PAFAH1B3 PRKAR2B TAGLN3 RHEB MAT2B PSMC3 GPM6A PPIB ALDH1A1 REEP5 S100B CUL5 TLN1 REEP2 PDCD5 STRAP PLS3 BCAN AK1 IPO5 RAB1B MAP2K1 SIRPA SERPINB9 MAPRE2 SOD2 PSIP1 ANLN PSMD1 COX7A2 CENPF KHDRBS1 BSG SYP SELENBP1 UBA1 TPPP3 PITPNA APMAP GPM6B SEPTIN9 JAM3 CRAT HSD17B10 GATD3 AKR7L AGK PPP2R1A PADI2 CAPZA1 SLC12A5 H3-4 ELOC EPB41L1 ACTR2 HACD3 DPYSL4 CD9 CSNK2A1 MTCH1 ATP6V1G2 H1-2 SH3GL1 TPM4 PSMC5 NDUFA10 RAB14 CS CPLX1 L1CAM FTL UBQLN2 PIP4K2B PPP2R5E UBE2V2 CTNNB1 PFKM FN3KRP PCYT2 ATCAY PDIA3 AP2S1 PTPRZ1 RTN4 GNB1 VPS29 MYL6 AGT MPI DLAT NONO UCHL1 WARS1 DLG2 EHD1 SDHB MDH2 SOD1 NARS1 PEA15 NCALD MAP6 DYNLL2 ATP6V0A1 NSFL1C CHMP4B ATP5F1C PGAM1 NANS AKAP12 DLG4 DARS1 DPP10 PRDX1 OMG SFXN1 APEX1 VPS35 MAPT MAT2A PPP1R14A NDUFB8 DIRAS2 CPE AAK1 LSAMP PPP1R7 RAD23B EIF4H ALDH4A1 YWHAQ PPP3R1 HDGFL3 SNCB CKAP5 ATP6V1B2 HNRNPH1 CAPZB PSMD7 TPD52 EEF1B2 KIF21A DNM1L HNRNPL ACTR1A HADHA EFHD2 SAR1A COXFA4 CCT8 PIP4K2A SNCG NAPA H2AC14 SV2A MFF SLC25A4 AUH SNX1 VAT1 SARS1 ETFB SEC22B CSRP1 HSDL2 AARS1 AKR1B1 YARS1 ACTN1 DDAH1 HPCAL4 GNA11 CNTNAP2 MAGOH UBE2M ACYP2 HNRNPR ARF3 ACTR3 PREP VCP IDH3G MAP2K4 OPA1 VAPB HSPD1 PDCD6IP MAPK3 YWHAB APOA1 ALB MAOA HBA1 PPP2R2A EEF1G NFASC PGM1 SLC6A1 NAPG HAPLN2 FYN LANCL1 PPP3CA ARHGAP1 PAK1 ACBD7 TAGLN2 VCL CTNNA2 NIPSNAP2 XPNPEP1 CADM3 AFG3L2 CLIC4 HSP90B1 IPO7 CDH13 TOMM70 CDC37 SLC2A3 TMX4 NDUFB4 SYT1 THY1 HNRNPA3 PPT1 RHOG SCRN1 FABP3 CAMK2A PSMB1 SRI PRDX6 GPX4 ALDH7A1 CARHSP1 ARPC2 CYB5R3 CLDN11 PRPSAP2 ATP2B3 PRXL2A KGD4 NDUFS7 FH MAP1B RAB6A AP2B1 TMEM65 AHNAK NHERF1 H4C6 ATL1 PPME1 HIBCH GNA13 ANXA4 HINT3 RAP1GDS1 RAB3A DCXR PRDX5 DLST OPCML EEF2 DDB1 SGTB PPA2 TMOD2 PIP4K2C TXNRD1 ATP5PB PPID NDUFA11 NDUFB3 FDPS CCT7 SLC25A12 NME2 ATP2B2 PREPL TTYH1 TUFM NCDN TPM3 GDA SLC25A43 NIPSNAP1 HPCAL1 LDHB OPALIN PAFAH1B2 CYFIP2 NPTX1 BDH1 GNG7 DPYSL3 UBE2L3 ALDOA SEPTIN8 GNL1 FKBP3 CCT4 UBXN6 FASN ACO1 RAB8B PHB2 PRRT2 CORO1B PDIA6 PNP PSMC2 NAPB VDAC2 CAP1 HMOX2 NCKIPSD MPP2 CSTB NAXD OAT SULT4A1 HADH YWHAG MAPRE3 EIF5A HSP90AA1 TNC PRKCA TST PRKACB NECAP1 ATP6V1A SPR PLP1 ELOB MYH9 H2AX TPP1 AK4 RTN3 ECI1 SYN3 PGK1 DLD RAB7A PEPD WDR1 HGS SLC1A3 TNR MATR3 FAHD2A NDUFS4 PCBP1 GAP43 KLC1 PSMC6 CKB ACAA1 COX6C GSR VDAC1 SLC4A4 FAM162A HEBP1 MAPK10 TPRG1L SUCLA2 CADM1 WASF1 PRDX3 ATP6V0D1 PALM IARS2 PSMD2 CAND1 BIN1 VCAN DCLK1 HSPH1 PGD CAPZA2 TALDO1 ATP2B4 SEC23A NEFM PLCB1 HADHB DPP6 ARFGAP1 PLXNA4 FIS1 USP7 CTBP1 MAP4 GABRG2 COPS2 P4HB ITPR1 MSN PHYHIPL CAB39 ACTG1 TPI1 SSBP1 TF KPNB1 XRCC6 NDUFV1 PTGR2 CA2 AHSA1 FBXO2 GNAQ SDR39U1 ADD2 OGDHL CDC42 GAD2 DYNLRB1 CNN3 KIF5C IDH3B ATP2A2 DECR1 ADA ANP32A CBR1 NAXE MTPN NUCLEOLIN AP3D1 SNCA ATP5MG YWHAZ PCYOX1 ATP6V1C1 GGCT CDS2 PFKL SNX3 MTCH2 PTGDS PHYHIP NCKAP1 HSPE1 FKBP2 NDRG2 ME3 PSD3 PSMB3 GSTA4 SLC25A11 CCT3 CCT6A ACADSB CANX UBA52 STMN1 CD47 CDK5 SFPQ EIF4A2 USP14 NAP1L4 PRKCB SLC6A17 CAMK2B MIF NIT2 SLC17A7 SLC25A6 AHCYL2 ADIRF AP2A1 ACSL6 HDGF SPARCL1 RTN1 PRKAR1A RAP1B ATP5F1D HSPA9 ARHGEF2 CALR ANXA2 PTPA LAP3 ALDH5A1 GNB2 NDUFA1 COX5B SUCLG1 BCAS1 GCLC VPS26B SLC25A22 SLC3A2 UQCRQ CYC1 HSPA5 TXNDC17 GANAB UBE2D1 ARPC1A IAH1 ANXA7 GLUL RDX TKT AP2A2 TOLLIP HMGB1 IFITM10 PARK7 SYN1 GLS SV2B ALDH1L1 EPB41L2 IDH3A PAFAH1B1 GDI1 ASAH1 TPD52L2 LMNB2 SGIP1 ADAM22 ILF2 COX4I1 DMAC2L IDH2 SYNGR1 GET3 FLOT1 FKBP8 KIF2A RAC1 BTBD8 DNAJC5 PSMA3 GSTP1 NPEPPS UGP2 EPN1 GSTM3 XRCC5 CSE1L PSMB6 ARL2 HYOU1 PICALM MOG PYGB TOM1L2 BDH2 CLTB MAP2 TIMM44 AGL CRYAB LONP1 RPLP2 STAM SEPTIN11 PSMC4 ERMN RAB10 PPP1CB KRAS GPD1L CYCS CFL1 FSCN1 HPCA ATP6V1G1 TCP1 CYRIB FKBP1A HDHD2 NDRG1 DBNL CAMKK1 CRIP2 NDUFS1 GLUD1 INA EIF5 MAP1A CORO1A ALDH6A1 PHPT1 FABP7 NUDC NEBL ENPP6 SLC8A2 NQO1 PACSIN1 HNRNPD UBE2N DDX1 ECHS1 CPPED1 PRKCSH CNRIP1 GSK3B CUL3 RAN OXR1 NUTF2 GLO1 HEPACAM MPP1 PSMD11 PGLS ARL3 NDUFB5 HNRNPA2B1 ATP5F1A SNAP91 AK5 TAGLN PAK2 BASP1 PDXK CLTA FN3K OGA HNRNPDL MAPK1 ABR MADD ABHD10 SLC1A2 MAP1LC3B SYNJ1 CTTN TFG PFKP APP RAB1A AP2M1 ATP2B1 PIN1 DYNC1H1 SNX12 IMMT ACO2 ROCK2 CAPNS1 GJA1 RAB2A H2BC12 GLRX VAMP1 RALA AP1B1 UQCRC1 PC SPTBN1 GDAP1L1 ATP1B1 PCBP2 SLC29A1 PSMA6 PTCD1 ATP6V1E1 UQCRB CHL1 PSMA2 AP1G1 KIAA0513 GSTK1 RAB5A SLC24A2 SEPTIN4 ST13 LRRC59 NDUFB1 CA1 LGI1 BCAP31 SUGT1 GRB2 HNRNPK GRHPR SPTAN1 FHL1 PLCD1 PRNP NEFL CNTN2 NDUFA6 SGTA NDUFA5 CLASP2 ACADVL PMP2 EHD3 PEBP1 YWHAE MAOB NDUFA2 CCT2 ERP29 PIP5K1C CAP2 IDH1 NTM GNAI2 RAB3C PTGES3 SNAP25 GSTO1 CLU DTNA JPT1 SRSF3 ANXA1 PRKAR2A MBP ARHGDIA CRK TUBB2B NDUFB9 STXBP1 MAPRE1 PRDX2 ADD3 PFN2 BLVRA GRIA2 EPB41L3 TUBA4A ABI1 NDUFA8 GNAZ ARPC3 HNRNPM STX7 GSS PSMA5 VSNL1 SH3BGRL KHSRP MYH10 PSMD4 CLTC COPS4 HPRT1 MGLL TUBB LANCL2 LRRC47 ANXA5 PHGDH PSAT1 EEF1A2 NCAN ANK3 SIRT2 RAB18 ENDOD1 PFN1 DNM1 GPS1 DCTN2 CADM2 LIN7A KYAT3 STIP1 SUB1 OSBPL1A DYNC1I2 ADSS2 FARSA ATP1A3 COMT VIM NDUFS2 LGALSL LTA4H PLEC EEF1D ELAVL4 CALM1 ABAT KIF5B HRAS NDUFB11 AQP4 PLD3 PFDN2 PPA1 GOT1 SLC25A10 ATP5ME KCNAB2 HINT1 EZR GPD2 SLC4A10 HNRNPC ARL6IP5 ADD1 DNM3 PPP3CB GMFB PRKCG MPST PRPS1 EEF1A1 ADAM23 DPYSL5 DPYSL2 ATP1B2 SVIP STX1B ANK2 DSTN RAP2A CACYBP CRMP1 ATP5F1B TPT1 PGRMC1 NDRG3 ACOT7 NPTN ENO2 ARPC5L ACTC1 SH3GL3 CCT5 CMAS ARF5 MTHFD1 PURA PSMB2 PDHB PSMB4 DDX39B UBE2D3 C3 SEPTIN3 AKR1B10 ACAA2 SYT2 VDAC3 ATP6V1D ANXA6 UBQLN1 SLC2A1 FARSB NCAM1 PABPC1 MGST3 GSTM5 ATP6V1H DMTN PNPO NCAM2 PDHA1 CD200 SCAMP1 RPH3A ERLIN2 GDI2 ATP5F1E CKM SCCPDH ALDH9A1 DLG1 HINT2 EIF4B NDRG4 GAPDH ACAT2 MARCKSL1 CAPN1 CD81 VAT1L MPC2 PCMT1 HNRNPA1 ASPA MDH1 TUBA1B GNG3 DYNC1LI1 AMPH ACLY RAB11B GNAI1 CNTN1 TINF2 FOLH1 PFDN5 PSMC1 ATP1A1 ALDOC PLIN3 OLA1 GOT2 GPI GFAP DNAJC6 BLVRB SLC44A1 SLC25A3 AHCYL1 VAPA AIFM1 LRPPRC LASP1 ADH5 NDUFS6 CADM4 COX5A NDUFB10 CPNE6 RTCB HAGH PHB1 XPO1 TRAP1 VAMP3 SEPTIN2 DYNC1LI2 RGS7 GLIPR2 MTARC2 GDAP1 AKR1A1 ATP8A1 HUWE1 SH3GL2 DBI CNP NNT TOMM22 HSD17B4 RAB21 PDAP1 NECAB1 LHPP GLOD4 HSPA12A PSMA7 GNAO1 CADPS PCBD1 CMPK1 TARDBP COPS8 SEPTIN5 GNAS TRIM3 HBB RTRAF OGDH CRYM CAT SERPINA1 RAB35 ENO1 PSMA1 SEPTIN7 HSPB1 HSPA4 COTL1 NDUFS8 GPD1 LDHA TLN2 MT-ND4 DYNC1I1 PSPC1 SH3GLB2 MARCKS ESD PITHD1 DCTN1 G6PD HSPA8 PDE1B PPP1R1B RANBP1 RAB5B PPP2R5D UQCRC2 NRGN ACTN4 RHOA PYGM USP5 PTGES2 NSF CAMKV SLC12A2 SYNGR3 C1QBP SYN2 ETFA SDHA SEPTIN6 VAMP2 HSPA4L NCEH1 APOO PGM2L1 ARMC1 QDPR EPS15L1 GSTZ1 RPN1 ARL8B CNTNAP1 HNRNPU TUBA1C CAMK2G PSMA4 PPP2CB STOM SLIRP ATIC HK1 PDHX ATP5PD PSMB5 OXCT1 SLC44A2 NDUFA12 STX1A CFL2 TBCB IGSF8 PHF24 TXNL1 PPP5C NRBP1 AP3B2

Column: media-5.xlsx-V1-Majority_protein_IDs_matching_gene_name
Genes (1196): PVALB HPRT1 RAB1B RAB1A SLC25A43 AMPD2 FKBP1A ACLY HPCAL1 ANXA1 QDPR STX1B FAIM2 APEH EHD3 MAP2 ANK2 GDA ASRGL1 EIF4B NUCB1 SGTA GNAO1 MAPK3 TCEAL5 MAPRE3 NSFL1C PSMC1 PCSK1N NCAN MT-ND4 RBMX GPS1 CNRIP1 LANCL2 HIBADH GPM6A KIAA0513 SEPTIN7 PSMD2 HDGF WARS1 PSMC4 RAB14 SH3GL1 ADD1 VCP LTA4H GPRIN1 HNRNPK EIF4A2 ATP6V0A1 DYNC1LI2 TPI1 NPM1 OXCT1 APOA1 YWHAE PRRT2 CYB5A MAT2A GSTP1 ARPC1A SEPTIN9 HNRNPH2 VTA1 HDHD2 SSBP1 RAB18 MTCH2 GARS1 PIP4K2A PAK2 PSMA5 PRKCA VPS26A UQCRB STXBP3 SEC22B NDUFA1 MAP1A DCXR COPS8 G6PD HDGFL3 BDH1 CDS2 DPYSL4 PGK1 GNG3 MMUT GSTO1 NCALD TKT TUBA1B RPN1 H4C6 DLG1 NAPB OXR1 GNB1 DCLK1 ANXA5 PSMC3 OCIAD1 BSG DMTN HEBP1 TST SOD1 AP2S1 HNRNPA3 MAP4 HGS AUH ADAM22 VPS26B STRAP ETFB NCEH1 AP1B1 NME2 EFHD2 NDUFAF4 SLC8A2 ATP5F1C HSPA8 SLC17A6 GANAB NDUFS2 PPP1R1B P4HB PSMB4 ADH5 PRKAR2A PSMB2 XRCC5 TOMM70 IVD BPNT1 BLVRB TRAP1 AGK RAB7A IDH3G DBNL PSMD1 PTGR2 HSPA12A NUCLEOLIN CORO1A ATP5ME NIPSNAP2 DDAH1 SARS1 ROCK2 PRDX5 CTSB RAB5B GPD2 ALDH1A1 BCAP31 RAP2A SAR1A PSMB3 DDB1 USP5 GIT1 ENO1 ALDH4A1 UBA1 PTPN11 BLMH HBB NDUFA12 PRPS1 PPP1R14A SIRPA CDH2 ACTR3 CAP2 OSBPL1A XRCC6 TCP1 YWHAB SGTB GFAP CDC42 PRAF2 PEBP1 GAS7 HADHB PSMA7 NDUFS4 IMPA1 LGALSL PAFAH1B1 HNRNPM CTTN NPTN EEF1B2 HSPH1 ATP5IF1 NECAB1 TRIM72 CPE ACYP2 LYPLA1 PLP1 SPTBN1 SLC25A3 PDHA1 CLIC4 FLNA CADM3 VAMP3 LRP1 PPA2 NCDN PCP4 TFAM EPM2AIP1 PSMC2 ATP6V0D1 NTM ALDOA PFDN5 SLC3A2 PDIA3 YWHAQ TUBB2B TOMM22 SVIP RTRAF TUBB4A HNRNPUL2 ARF6 FKBP2 CD200 THY1 SNAP25 GLS UBE2L3 AK5 UBQLN1 GAP43 CNTNAP2 GLIPR2 FKBP4 EPB41L2 SPARCL1 ACO2 ANP32A NFASC MAP2K4 KYAT3 PPA1 GOT2 ENO2 PCYOX1 IPO5 TINF2 PITPNA TALDO1 VAT1 GET3 NDUFS7 ME3 CRMP1 ATP1B2 SFXN1 IGSF8 RTCA MTARC2 NDUFB5 PGRMC1 KHDRBS1 TPM3 AASDHPPT CYRIB ACTG1 RDX PSPC1 COX5B FABP7 PFKL CORO1B CTNNA2 VAPB SNCG PPME1 CAMK1D ARF5 MAP1LC3B NIT2 GNAI2 PAFAH1B2 GOT1 SORD DYNC1I1 VSNL1 VPS35 SCLY ATP6V1B2 SLC2A1 VARS1 RAB3A JAM2 VPS45 SCN2A TUBA8 GNAI1 SLC4A10 GRIA3 ABR UBE2N CETN2 NDUFA6 IFITM10 PLS3 LAP3 ARFGAP1 ILF3 ALB PRKACA GDAP1 DYNLRB1 EEF1A1 PPP2R1A AKAP12 SLC29A1 ARPC5L IAH1 NDUFB4 FIS1 NDUFB3 CACYBP PRDX1 STX1A LRRC47 EPB41L1 USO1 ARPC3 HNRNPR HYOU1 ADIRF COX6B1 TMEM33 HNRNPC SLC1A2 BDH2 ATP5F1A HSD17B10 S100B KIF5B CPPED1 COMT SYP LRRC59 EEF1A2 DLG2 FAHD2A OGDHL EIF4E ADD3 CALR CADM2 HEPACAM PHB2 NEBL PSMA4 CKAP5 AFG3L2 CD47 VAPA PSMB6 SELENBP1 LGI1 PARK7 OPALIN CNTN1 SEPTIN5 SLC25A22 TARDBP ADD2 SLC9A1 HSP90AA1 CLASP2 CNP CAMK2B FTL SLC25A13 VPS29 AP3B2 SIRT5 SUB1 ASAH1 H3-3B DNM1L ATP6V1H CYC1 FUBP1 PSMB5 HSPB1 MGLL NDUFS8 HNRNPD GNL1 COX6C DLAT NAXD WDR1 GDAP1L1 TFG CKB NDRG1 ATP2B4 PNPO PURB PSMA3 CFL2 PGM1 SLC32A1 IPO7 CBR1 UQCRC1 HPCAL4 PTGR3 MAPT CCT7 CROCC LHPP SIRT2 PFN1 FBXO2 JPT1 AGFG1 NSF NDUFB1 TIMM44 ELAVL4 PADI2 GDI1 REEP5 PRKCSH RTCB SEPTIN4 HAGH EHD1 TPPP3 AP2B1 UCHL1 HIBCH ARL8B NDUFS1 PHF24 ENDOD1 ATP2A2 PPM1H PYGB COPS2 ACBD7 SDR39U1 ARL3 ARL6IP5 KIF21A PPIB SNCB TBCB ABHD10 HINT1 GNAQ CLTB H2AC6 NPTX1 MAP1B SDHB PSMD7 SNX5 AARS1 GLUL APP SYT2 HSPA9 AK4 GSTM3 NAPG DPYSL5 ENOPH1 PLCB1 NUTF2 TSNAX NOVA2 GAD2 PAFAH1B3 DPP10 CDH13 NDUFV3 GMFB ATP5F1E PCBP1 AK1 PPIL1 DCPS ST13 SLC6A11 H1-2 TAGLN3 CA1 CCT6A NCAM2 CCAR2 PRKAR1A ESD SLC25A11 HPCA ACADM NDUFS3 PACS1 CUTA BLVRA PTCD1 PFKP TRIM28 RIDA ADAP1 CAB39 CES1 GNB2 RHEB ERO1A GRHPR GNA11 SGIP1 DBI UGP2 NDUFA10 NECAP1 FARSA HNRNPL NAE1 CLU TMEM65 PPP2R2A GSTK1 SYN3 SLC25A6 SLC6A17 PHYHIPL AP1G1 CRYM GSR PHB1 ICAM5 BCAS1 CD9 GAPDH ACADVL CAMKV TPD52 VCAN CSNK2A1 S100A6 TOPORS CAPNS1 COXFA4 EPRS1 SH3BGRL PGP SCAMP3 CAP1 L1CAM CADM1 PALM IMMT PPT1 PPIA PITHD1 SYNCRIP DYNC1H1 LAMP1 ECHS1 DARS1 GPI RAD23B EEF2 ACSL6 FABP3 ARHGAP1 NARS1 SLC4A4 SYT1 RAB35 ACAA2 FXYD7 RFTN1 GDPD1 ELAVL1 PSMD12 NDUFB11 CRYAB MYH9 KIF1A CHCHD3 ISCU ATP2B1 LONP1 PPP2R5D HMOX2 DYNC1LI1 JAM3 ANXA2 CST3 PPP3CB RANBP1 GPD1 MPP1 DPP6 HNRNPH3 PLIN3 ZYX GDI2 VDAC3 ATP5PB NANS PSMD4 RTN4 CD81 FSCN1 EPS15L1 PDAP1 NPEPPS CHMP4B FH S100A10 PPP1CB PSMA6 DDX1 MTPN ABAT PCMT1 RAP1A CNTN2 DNAJA1 PRDX3 ACY1 DCTN1 TOM1L2 H2AC14 OGT RAB10 GNA13 KCNA2 SUCLG1 SCAMP1 DYNLL2 CCDC136 GLUD1 UBXN6 USP14 UBE2O TSLIG3B VAT1L HSPA5 STX7 NMRAL1 TPM1 RAB8B ALDH3A2 SYN2 HSDL2 STIP1 PCBP2 TPT1 COTL1 USP7 BCAT1 GLRX5 HADH BCAN UBQLN2 GJA1 MPP2 SAE1 KIF5C PABPC1 COX7A2 MAP6 PALM2AKAP2 BTBD8 HNRNPH1 COX5A IDH1 RHOA BASP1 PHYHIP PRDX6 UBA2 TXNRD2 RAC1 SNX3 GFM1 PSMD11 SEPTIN6 TXNDC17 NDUFA11 MTHFD1 ELOB CSE1L PIN1 PSAT1 SET CKM OGDH SH3GL3 KCNAB2 NUCKS1 COX4I1 XPNPEP1 AP3M2 SLIRP TTYH1 ATIC OPCML DLG4 DHX9 KHSRP ATP6V1G2 CYFIP2 FGG PSMB7 PPP3CA MSN TF ASPA AGL ERP44 NDUFB8 TPD52L2 CLTC CMPK1 PLXNA4 CD109 ACTN1 PRKACB TAGLN2 PLD3 CADM4 FN3KRP PSMA1 RABL6 CAMK4 HSD17B4 EEF1D SUGT1 RAB6B SRSF1 UBE2V2 PGLS PREPL H2BC12 PFN2 GSS TARS1 SULT4A1 SFPQ MOG AKR1D1 ALDH7A1 PDXK HRAS MTCH1 PKLR GPX4 NDUFA5 DTNA SPR CTBP1 SF1 HSPA4L MAOB MDH2 DNAJC6 STXBP1 CDK5 CALM1 SLC25A10 NCKIPSD SNX12 CHMP6 LRPPRC NEGR1 MACROH2A1 UQCRQ VAMP2 ATP6V1C1 ALDH5A1 GABRA1 NQO1 KGD4 PSMC5 ATP1A3 AP2A2 GLO1 YWHAZ EIF5A ACTC1 DPYSL2 PTGES2 ACADS NDRG4 SEPTIN8 NCKAP1 CCT2 SLC12A5 ILF2 PACSIN1 CCT4 CMAS MATR3 DYNLL1 ATP2B3 TPRG1L SEPTIN3 AHSA1 UBE2D1 ATCAY EWSR1 SRP14 KRAS PNP CLTA TUFM EEF1G RPLP2 API5 PAK3 PHPT1 AHNAK GLOD4 SYN1 PEA15 HINT3 STAM ATL1 PTPA PAK1 NDUFB9 CRAT PURA PFKM AIFM1 PPP2R5E SNX6 NDUFV1 CAND1 FDPS EPB41L3 PPP5C SYNGR3 DECR1 MAT2B RAB21 AKR1B10 DDX17 QKI CDV3 SLC2A3 SEPTIN2 HSPD1 PDCD6IP BSN AAK1 MBP PRKCB UBA52 DNM3 PRKAR2B PYGM PSMD6 PRNP PTPRZ1 PPP2CB MAOA MECP2 NDUFC2 PSIP1 SOD2 CPNE6 CFL1 ARHGDIA ABI1 MYEF2 GMPS ERMN ADA MAPK10 AKR7L ATP1A1 NCAM1 PTGDS CPLX1 RGS7 RAB5A AKR1A1 ACO1 SH3GL2 CANX LANCL1 MAPRE1 PRDX2 APEX1 H2BC11 ARF1 CUL3 CARHSP1 HK1 LASP1 LSAMP MYO5A ATP6V1E1 PSMC6 DYNC1I2 CYB5B SNAP91 SRI GSTM5 WASF1 PDIA6 RALA PMPCA NUDC CAMKK1 SNRPD3 ETFDH PICALM NRGN GPR158 RTN1 TUBB COPS3 MIF PRRT3 CYB5R3 EIF4G1 FN3K CUL5 DDX6 SLC25A12 SLC24A2 RAB2A PSMA2 TXNL1 SERPINB1 TPPP ACTR2 TNR SLC25A4 HACD3 RAB3C YWHAG ATP5F1D TPP1 RAN MAPK1 MAP2K1 IDH3A ACAT2 CAMK2A FKBP8 SYNGR1 SH3GLB2 NAXE MYH10 NDRG3 TAGLN VDAC2 AHCY HNRNPA2B1 SLC17A7 CLIC1 PGM2 TTR SLC8A1 C1QBP RAB6A ALDH1L1 APPL1 CAMK2G DIRAS2 ABI2 VAMP1 LIN7A MAP2K2 PGAM1 NACA DPYSL3 GPX1 HNRNPDL SLC6A1 NDUFS6 CADPS ACTR1A SLC12A2 HSP90B1 TMOD2 VIM ANK1 HADHA DDT HNRNPA1 NDRG2 TUBA4A MPST TLN2 ATP6V1D CTNNB1 ECI1 CARS1 ATP1B1 PPP3R1 ACOT7 EPN1 ACSL3 CRIP2 PRXL2A DMXL2 PPID APMAP CASKIN1 NIPSNAP1 DDX39B CYCS PC HSPE1 ALDH6A1 HSPA4 STMN1 ATP6V1G1 GABRB2 ALDOC TOLLIP GLRX SNCA PSMB1 LYPLA2 AP2A1 CA2 SRSF2 IDH3B ATP8A1 SEC23A GNB5 PEX5L DLD ATP5MG RAB11B ATP2B2 KPNB1 FASN PSD3 LDHB APOO ATP5F1B ANLN PDCD5 AP2M1 CDC37 WDR37 KLC1 HNRNPU TNPO1 SNX1 CSRP1 ACTR1B FAM162A NAP1L4 ACOT13 PMP2 SRSF3 PDHB AHCYL1 OPA1 LETM1 C3 PTGES3 SCCPDH CCT8 DCTN2 HNRNPAB SV2B ATP6V1A GNAZ PRKCE FKBP3 PDHX AMPH SEPTIN11 RAP1GDS1 GPM6B ALDH9A1 RPH3A PGD IARS2 PHGDH RHOG NHERF1 SUCLA2 AP3D1 TMPO ARPC2 VDAC1 SPTAN1 SDHA ENSA DLST NDUFB10 OAT H2AX MPI HSD17B12 PSMD3 CAPN1 PIP4K2B MYL6 TLN1 GPHN MARCKS SERPINA1 NAPA CNTNAP1 SNX2 CAPZA2 AKR1B1 ADAM23 MAPRE2 APOE ANXA7 EIF4H GRB2 PFDN2 CS COPS4 CSTB UQCRC2 SLC44A1 NONO RAP1B CCT5 PEPD SMAP1 ANXA6 H3-4 OLA1 SCP2 MARCKSL1 PREP LDHA PPP1R7 MGST3 MPC2 IDH2 MADD SLC1A3 GSTT2 ETFA VBP1 EZR CCT3 UBE2M ERP29 MDH1 BIN1 NNT CAT NDUFA2 DNM1 NRCAM CNN3 GNG7 PCBD1 SV2A PIP5K1C GSTA4 NDUFA8 SCRN1 GNAS FARSB GATD3 DNAJC5 HINT2 ATP5PD ACADSB RTN3 CAPZB SYNJ1

Column: NIHPP2025.11.07.687004V1-supplement-1.pdf-0-Gene_Name
Genes (16): HNMT CYB5B APOO SFPQ NDUFA1 FKBP3 PRMT5 WASL ELOC NDUFB3 H1-2 PPP1R2 HSD17B12 GABRB2 RAB3GAP1 PCDH1

Column: NIHPP2025.11.07.687004V1-supplement-1.pdf-4-Gene_Name
Genes (7): NARS1 OMG HGS ECI1 UBE2D3 ITPR1 CLDN11

Column: NIHPP2025.11.07.687004V1-supplement-1.pdf-16-Gene_Name
Genes (6): NECAB1 GLRX5 CDH2 DDX17 VPS26B MTPN
